Paper: PMC12743086
Source: Rummagene, which extracts columns of genes from supplementary tables. Genes are given as human symbols even where the study used another organism, and not in the table's order.

Column: 12032_2025_Article_3228.nxml-Table_1-Gene_name
Genes (10): C3AR1, CALCB, ECSCR, GAPDH, IL4R, NPR2, SERPINF1, SPX, THBS4, TIE1
